Source: Rummagene, which extracts columns of genes from supplementary tables. Genes are given as human symbols even where the study used another organism, and not in the table's order.

Genes (275): ABLIM1 ACAT1 ACIN1 ACTB ACTN1 ACTN4 ADAR ADD1 AFDN AGO1 AGO2 AGO3 AKAP8 AMOT ARHGAP21 ATAD3A ATP5MF-PTCD1 ATXN2 ATXN2L BAG4 BCLAF1 CAD CAPRIN1 CARM1 CCAR1 CCAR2 CDC42BPA CEP170 CHERP CLTC COBL CORO1B CORO1C CPSF2 CPSF3 CTNNA1 CTNNB1 CTNND1 CTPS1 CTTN DBN1 DDB1 DDX1 DDX10 DDX17 DDX21 DDX39B DDX3X DDX41 DDX5 DHX15 DHX30 DHX36 DHX9 DNAJC10 DSC2 DSC3 DSG2 EEF1A1 EEF2 EFTUD2 EIF2S3 EIF3A EIF4A1 EIF4G1 EMG1 EPB41L3 EPRS1 ESF1 EWSR1 FAM120A FASN FIP1L1 FLII FLNA FLNB FMR1 FUBP1 FUBP3 FUS FXR1 G3BP2 GIGYF2 GLDC GNAI2 GTF2I GTPBP1 GTPBP4 H1-4 H4C1 HADHA HNRNPA0 HNRNPA1 HNRNPA2B1 HNRNPA3 HNRNPAB HNRNPC HNRNPD HNRNPF HNRNPH1 HNRNPH3 HNRNPK HNRNPL HNRNPM HNRNPR HNRNPU HNRNPUL1 HNRNPUL2 HSP90AA1 HSP90AB1 HSP90B1 HSPA1A HSPA4 HSPA4L HSPA5 HSPA8 HSPA9 HSPD1 HSPH1 IGF2BP1 IGF2BP3 IK ILF3 IRS4 ITPRID2 JCAD JUP KHDRBS1 KHSRP KPNB1 KRI1 LARP1 LARP1B LARP4 LARP4B LARP7 LIMA1 LMNA LMO7 LRPPRC LUZP1 MAGI1 MAP4 MAP7 MARK2 MATR3 MEPCE MOV10 MPDZ MPRIP MTDH MTREX MYBBP1A MYH10 MYH9 MYO18A MYO1B MYO1C MYO1D NAT10 NCBP1 NCBP3 NEFM NFX1 NOP14 NSUN2 NUCLEOLIN NXF1 PABPC1 PABPC4 PALM2AKAP2 PALS1 PAN3 PARP1 PATJ PCDH7 PKP4 PLEC PLEKHA7 PLOD3 PNN POLR2B POLRMT PPP1R12A PPP1R9A PPP1R9B PRPF3 PRPF39 PRPF40A PRRC2A PTBP1 PTCD3 PUM1 PUM2 R3HDM1 RAD50 RAI14 RANGAP1 RBBP6 RBM10 RBM27 RBM39 RBM5 RBM6 RC3H1 RNF138 RNF14 RNF41 RPA1 RPL4 RPL6 RPS27A RPS3 RRBP1 RRP1B RSL1D1 SAFB SART1 SART3 SCRIB SCYL1 SEC16A SEC23B SEC24B SF3B2 SF3B3 SFPQ SIPA1L1 SIPA1L3 SIRT3 SMARCA4 SMARCC1 SMARCC2 SMC3 SND1 SNX9 SPECC1L SPTAN1 SPTBN1 SPTBN2 SRPK1 SRRT SRSF4 STRBP STUB1 SUGP2 SVIL SYNCRIP TARDBP TCF20 THRAP3 TJP1 TJP2 TNRC6A TOP1 TRIM21 TRIM25 TUBA1A TUBA1B TUBA1C UACA UBAP2L UGGT1 UHRF1 UPF1 UTP14A VCP VIM XRN2 YTHDF2 ZC3H14 ZC3HAV1 ZCCHC8 ZFR ZNF629
Column: 41467_2021_24321_MOESM3_ESM.xlsx-IP_Protein-Unnamed_3
Caption: spectrometry (MS). Among the 279 proteins identified, 9 are E3 ubiquitin ligases (Supplementary Data **1**)  Supplementary Data 1

Paper: PMC8270999
